Gene lists read by software from the paper's tables and supplementary files (Rummagene). Names were converted to human gene symbols, whatever the organism studied; row order is not kept.

Genes (9): TLR2, SYK, CD53, LCP2, GAPDH, TYROBP, RAC2, PTPRC, LAPTM5
Column: Table1.docx-0-MiRNA_mRNA
Caption: Click here for additional data file

Genes (13): IL7R, LAPTM5, TLR2, LCP2, TYROBP, CD48, CXCL8, FOXP3, RAC2, CD44, SYK, PTPRC, CD53
Column: fphar-14-1171512.nxml--Symbol
Caption: Besides, the key genes were also ranked by the degree method through CytoHubba plugin (**Table 2**)  Top 13 genes in network ranked by degree methodPTPRCTYROBPLCP2RAC2CD44CD48SYKFOXP3TLR2IL7RCXCL8CD53LAPTM5

Paper: PMC10203247
